Paper: PMC4368058
Source: Rummagene, which extracts columns of genes from supplementary tables. Genes are given as human symbols even where the study used another organism, and not in the table's order.

Column: v1.xml-Table_1-Gene
Genes (16): PARS2 NOS2 TNF GSTT1 HLA-A HLA-B CFTR IL1A PTGDR HLA-C NOS1 NOS1AP CD14 POSTN AOAH TGFB1
